Gene lists read by software from the paper's tables and supplementary files (Rummagene). Names were converted to human gene symbols, whatever the organism studied; row order is not kept.

Genes (127): ABCB5 AKAP11 AKT1 AMY2B ATM BCLAF1 BMP5 BRAF BRWD1 C8orf34 CASP8 CDK12 CDKN2A CHD4 CIC CLASP2 CNTN5 COL1A2 COL21A1 COL4A4 COL5A2 COL5A3 CSMD3 CTNNB1 CUL1 CUL3 CYP11B1 DDX18 DHX15 DIAPH2 DNAI3 DPH2 DSEL EEF1A1 EGFR EIF1AX EP300 ERBB2 ERBB3 ERBB4 ERV3-1 EYS FAM184A FAM9A FBXW7 FGD6 FGFR2 FGFR3 FLG FLG2 GNAQ HRAS IDH1 IL6ST KCNQ5 KEAP1 KLHL27 KLHL4 KMT2A KMT2B KMT2C KRAS KRTAP4-6 LRFN5 LRP1B MAP2K1 METTL14 METTL3 MINDY3 MTOR NAV3 NFE2L2 NKTR NOTCH1 NRAS PCLO PDYN PHIP PHKA1 PIK3CA PIK3R1 POLR2B PPP2R1A PRB4 PRSS48 PTEN RAB3GAP1 RAC1 RAD21 RETREG2 RHOA SETD2 SF3B1 SI SMAD4 SMARCA4 SNRNP48 SOS1 SPATA16 SPATA6 SPOP SPTA1 SSH2 TAF1 TAF1L TBC1D2B TBC1D8B TP53 TTK TTN UBR5 USP29 VHL WDR17 WDR36 WDR44 WNT9A WTAP XRN1 YTHDC1 ZBTB33 ZFP36L2 ZNF334 ZNF780A ZNF804B ZNF98 ZSWIM2
Column: supplementary_table_bbaf694.xlsx-Table_S1-Basic_Information

Genes (128): ABCB5 AKAP11 AKT1 AMY2B ATM BCLAF1 BMP5 BRAF BRWD1 C8orf34 CASP8 CDK12 CDKN2A CHD4 CIC CLASP2 CNTN5 COL1A2 COL21A1 COL4A4 COL5A2 COL5A3 CSMD3 CTNNB1 CUL1 CUL3 CYP11B1 DDX18 DHX15 DIAPH2 DNAI3 DPH2 DSEL EEF1A1 EGFR EIF1AX EP300 ERBB2 ERBB3 ERBB4 ERV3-1 EYS FAM184A FAM9A FBXW7 FGD6 FGFR2 FGFR3 FLG FLG2 GNAQ GTF2I HRAS IDH1 IL6ST KCNQ5 KEAP1 KLHL27 KLHL4 KMT2A KMT2B KMT2C KRAS KRTAP4-6 LRFN5 LRP1B MAP2K1 METTL14 METTL3 MINDY3 MTOR NAV3 NFE2L2 NKTR NOTCH1 NRAS PCLO PDYN PHIP PHKA1 PIK3CA PIK3R1 POLR2B PPP2R1A PRB4 PRSS48 PTEN RAB3GAP1 RAC1 RAD21 RETREG2 RHOA SETD2 SF3B1 SI SMAD4 SMARCA4 SNRNP48 SOS1 SPATA16 SPATA6 SPOP SPTA1 SSH2 TAF1 TAF1L TBC1D2B TBC1D8B TP53 TTK TTN UBR5 USP29 VHL WDR17 WDR36 WDR44 WNT9A WTAP XRN1 YTHDC1 ZBTB33 ZFP36L2 ZNF334 ZNF780A ZNF804B ZNF98 ZSWIM2
Column: supplementary_table_bbaf694.xlsx-Table_S1-Unnamed_2

Genes (2279): A1CF AAGAB AASS ABCA4 ABCA6 ABCB1 ABCC1 ABCC10 ABCC12 ABCC3 ABCC6 ABCC9 ABCD2 ABCF1 ABCF3 ABCG4 ABI2 ABL2 ABTB3 ACAA1 ACACB ACADS ACAN ACBD7 ACCSL ACER1 ACKR4 ACLY ACOT12 ACOX1 ACOX2 ACP4 ACSL3 ACSL6 ACTB ACTC1 ACTL6B ACTL9 ACTRT1 ACVR1 ACVR1C ACVR2A ADAD2 ADAM18 ADAM2 ADAM20 ADAM32 ADAMTS10 ADAMTS12 ADAMTS13 ADAMTS14 ADAMTS15 ADAMTS18 ADAMTS2 ADAMTS20 ADAMTS6 ADAMTS8 ADAP1 ADAR ADARB1 ADARB2 ADCY2 ADCY4 ADCY5 ADCY6 ADCY7 ADCY8 ADCYAP1 ADD2 ADGRA2 ADGRB2 ADGRD1 ADGRE1 ADGRL3 ADGRL4 ADH1A ADH1B ADH1C ADH7 ADORA2A ADRA1D AFAP1 AFF2 AFF4 AGA AGAP2 AGAP6 AGRN AHCY AHR AHRR AIMP1 AIPL1 AJM1 AK9 AKAP12 AKAP14 AKAP3 AKNAD1 AKT2 ALAS2 ALDH16A1 ALDH1A1 ALG10 ALLC ALS2CL ALX4 AMER2 AMER3 AMY1C AMY2A ANGPT1 ANKRD11 ANKRD27 ANKRD30A ANKRD33 ANKRD36 ANKRD44 ANKS1B ANLN ANO10 ANO4 ANO7 ANO8 ANXA6 AOX1 AP2B1 AP3B1 AP4B1 APH1A APOB APOBEC3G APOBR APOD APP APRT AQP12A AQP12B ARAF AREG ARHGAP20 ARHGAP21 ARHGAP28 ARHGAP29 ARHGAP31 ARHGAP4 ARHGAP9 ARHGEF4 ARID1A ARID2 ARL11 ARL13A ARL16 ARLN ARMH3 ARPIN-AP3S2 ASAH2 ASB10 ASCC2 ASH1L ASNS ASPG ASTN1 ASXL1 ASXL2 ASXL3 ATG4D ATL3 ATP11A ATP12A ATP13A2 ATP1A2 ATP1B2 ATP4B ATP5F1B ATP5MF-PTCD1 ATP7B ATP8B4 ATPSCKMT ATXN1 ATXN2 ATXN2L AZIN2 B3GALT1 B3GLCT BABAM2 BACH2 BAIAP3 BAK1 BBOX1 BBS12 BBS4 BCAM BCAS3 BCL2L11 BCL2L12 BCL6B BCO1 BCOR BDKRB2 BDP1 BFSP1 BICD1 BMAL2 BNC1 BNC2 BNIPL BOLL BPIFB3 BRAP BRINP2 BRINP3 BRS3 BSDC1 BSN BTC BTF3L4 BTN2A1 BTN2A2 BTNL2 BYSL C10orf71 C12orf43 C12orf71 C19orf18 C1QTNF9 C1orf174 C1orf198 C2 C3orf70 C5 C6 C6orf163 C7 C8A C8G C9 CA13 CA4 CABIN1 CACNA1A CACNA1B CACNA1C CACNA1E CACNA1H CACNG1 CACNG3 CACNG8 CALCRL CALN1 CAMK2A CAMTA1 CAPN13 CAPS2 CAPZA3 CARD11 CARMIL3 CASC3 CASP3 CASP4 CASQ2 CASR CATSPER1 CATSPERD CBFA2T2 CCBE1 CCDC110 CCDC136 CCDC138 CCDC14 CCDC141 CCDC158 CCDC174 CCDC178 CCDC28A CCDC3 CCDC33 CCDC42 CCDC50 CCDC7 CCDC74A CCDC85A CCDC88B CCDC93 CCIN CCK CCM2L CCND1 CCR4 CCR9 CCSER1 CCT8L2 CD163L1 CD1A CD1C CD1E CD207 CD34 CD52 CD58 CD5L CD74 CD79B CD93 CD96 CDC14B CDH1 CDH10 CDH11 CDH15 CDH18 CDH2 CDH6 CDH8 CDH9 CDHR5 CDK4 CDKN2D CDX1 CEACAM4 CEACAM8 CECR2 CELA2A CELSR1 CELSR3 CEP128 CEP19 CEP350 CEP63 CEP76 CERCAM CES1 CFAP20 CFAP206 CFAP210 CFAP221 CFAP299 CFAP47 CFAP54 CFAP58 CFAP70 CFAP91 CFH CFHR1 CFHR4 CFHR5 CGAS CHAMP1 CHAT CHD3 CHD8 CHIA CHRDL2 CHRNA1 CHRNA7 CHRNA9 CHRND CHRNG CHST11 CHST12 CHST9 CIAO3 CIITA CKAP4 CKM CLCN2 CLCN4 CLCN5 CLDN12 CLDN4 CLEC10A CLEC16A CLEC1B CLEC3A CLEC4D CLEC4M CLN3 CLN6 CLU CLUH CLUL1 CLVS1 CMA1 CNBD1 CNDP2 CNGA1 CNGA3 CNGB3 CNOT3 CNOT9 CNTN6 CNTNAP2 CNTNAP3B CNTNAP4 CNTNAP5 CNTRL COIL COL12A1 COL14A1 COL18A1 COL22A1 COL27A1 COL4A3 COL5A1 COL6A5 COL8A2 COL9A2 COPS9 COQ6 CORIN CPAMD8 CPED1 CPLX1 CPN1 CPNE2 CPNE4 CPNE9 CPXM1 CRB1 CREB3L1 CREBBP CRHR2 CRIP3 CRLF2 CRNKL1 CRYGA CRYGB CSMD1 CSMD2 CSN1S1 CSN3 CSNK1A1 CSPG4 CSPP1 CSRNP2 CT47B1 CTAGE6 CTCF CTIF CTNNA3 CTNNAL1 CTNND2 CTSO CTTNBP2 CUEDC2 CXCL16 CXCR1 CXCR2 CXorf65 CYB5R1 CYFIP2 CYLC2 CYLD CYP11A1 CYP11B2 CYP1A2 CYP2A7 CYP2C18 CYP2F1 CYP3A4 CYP4A22 CYP4B1 CYP4F2 CYP4F22 CYP4Z1 CYP7B1 DACT1 DAG1 DAGLA DAP3 DAPK1 DBH DBN1 DBT DCAF12L2 DCAF13 DCAF8L1 DCAKD DCC DCHS2 DCLK1 DCLK2 DCLRE1C DCN DDIT4L DDO DDR1 DDX1 DDX11 DDX17 DDX4 DDX50 DDX60 DDX60L DEFB113 DEFB119 DEFB123 DEFB129 DENND1C DENND2A DENND2B DGCR2 DGKI DHPS DHX57 DICER1 DIDO1 DIS3 DISP2 DKK2 DLEC1 DLG2 DLG5 DLGAP4 DLL3 DMBT1 DMC1 DMRT3 DMXL2 DNAAF2 DNAAF5 DNAAF6 DNAH2 DNAH3 DNAH5 DNAH7 DNAH8 DNAI1 DNAJB1 DNAJB11 DNAJB13 DNAJC5B DNMT1 DNMT3A DOC2A DOCK2 DOCK3 DOP1A DPF2 DPP10 DPP7 DPPA2 DPPA3 DPPA4 DPYD DPYS DRC12 DRC5 DRC7 DROSHA DRP2 DSCAM DSE DSG1 DSG4 DSP DSPP DTX4 DUS3L E2F1 EARS2 EBF2 ECE2 ECEL1 ECHDC2 EDDM3A EDIL3 EEA1 EEFSEC EEPD1 EFCAB12 EFEMP2 EFNB1 EFNB2 EFS EFTUD2 EGFLAM EHBP1 EHBP1L1 EIF2AK4 EIF2B3 EIF2S2 EIF3I EIF6 ELF5 ELMO1 ELOC ELOVL2 ELP4 EMB EML3 EML5 ENGASE ENPP3 ENTR1 EOLA1 EP400 EPAS1 EPB41L1 EPB41L4A EPHA10 EPHA5 EPHA6 EPHA8 EPHB1 EPHB2 EPHB6 EPN2 EPS8L2 EPX ERAS ERCC2 ERG ERGIC3 ESR1 ESYT1 ESYT2 ETV3L ETV5 EVI5L EXD1 EXO1 EXTL1 EYA4 EZHIP F10 F2 F9 FAM111A FAM124B FAM135B FAM149A FAM153A FAM167B FAM3A FAM47B FAM47C FAM81B FAM8A1 FAM9B FANCD2OS FAS FAT1 FAT2 FAT3 FBL FBLN2 FBN2 FBN3 FBXL13 FBXL17 FBXO15 FBXO27 FBXO34 FBXO39 FBXO41 FBXO42 FBXO48 FBXO9 FBXW10 FBXW5 FBXW9 FCER1A FCGR3A FCN3 FCRL1 FCRL5 FFAR2 FGD3 FGD5 FGF14 FGF7 FGFR1 FHOD1 FHOD3 FILIP1L FIZ1 FJX1 FKTN FLNA FLNB FLRT2 FLT1 FLT3 FLYWCH2 FMC1-LUC7L2 FMN2 FMO2 FMO3 FNDC1 FNDC11 FNIP1 FOLH1 FOXA1 FOXC2 FOXD4L5 FOXG1 FOXI1 FOXL2 FOXL2NB FOXO4 FOXS1 FPGT-TNNI3K FPR1 FPR2 FRAS1 FREM2 FRG2B FRMD3 FRMD4B FTMT FUBP1 FUS FUT9 FXYD5 FYB2 FZD10 FZD7 FZD9 GAB4 GABRA1 GABRA2 GABRA3 GABRA6 GABRB3 GABRD GABRE GABRG2 GAL3ST4 GALNT17 GALNT8 GALP GAR1 GARIN3 GARIN5B GARIN6 GARRE1 GATA3 GATA6 GBGT1 GBP6 GCM2 GCN1 GCNT4 GCOM1 GCSAML GDA GDF6 GEMIN7 GFI1B GFRAL GGCX GGT5 GGT7 GIGYF1 GIMAP7 GIMAP8 GJA3 GJC1 GLMN GLRA3 GLT8D2 GNA11 GNA12 GNA13 GNAL GNAS GNB1L GNRHR GOLM1 GORASP1 GPC2 GPC5 GPNMB GPR107 GPR132 GPR137B GPR139 GPR142 GPR45 GPR83 GPR84 GRAMD1A GRB14 GRHL3 GRIA1 GRIA2 GRIA3 GRID1 GRIK1 GRIN2A GRIN3A GRK1 GRM1 GRM2 GRM4 GRM5 GRM7 GRM8 GRTP1 GRXCR1 GSDMC GTF2B GTF2E1 GTF2IRD1 GTF3C1 GTPBP4 GUCA1A GUCA1C GUCY1A1 GULP1 GUSB GYPC GYS2 H2AC1 H2BC21 H2BC4 H3-3A H3C4 HAGHL HAO1 HAUS5 HBD HBG2 HBS1L HCFC1 HCN1 HCRTR2 HDC HDHD3 HECW1 HELZ2 HES1 HESX1 HEXIM1 HEY2 HGF HHIPL1 HHIPL2 HHLA2 HLA-A HLA-B HLA-C HLA-DQA2 HLF HMCN1 HMG20A HNF4A HNRNPA2B1 HNRNPCL1 HNRNPDL HNRNPF HNRNPUL2 HOPX HOXA13 HOXD4 HPX HRCT1 HS3ST4 HS3ST5 HSD17B2 HSF4 HSPA12A HSPA5 HSPB8 HTR1B HTR1E HTR3B HTR3D HTR3E HTR5A HTT HUNK HYCC2 HYDIN IARS1 IARS2 IDH2 IDO2 IFNA7 IFNLR1 IFRD2 IFT122 IFT172 IGF1R IGF2BP1 IGF2BP2 IGFL1 IGSF21 IGSF22 IGSF9 IGSF9B IL10RB IL12B IL13RA2 IL16 IL17F IL17RD IL18 IL1RAPL2 IL2 IL21 IL22RA1 IL24 IL37 IL5RA INMT INO80 INPP5D INSIG1 INSL6 INSRR INTS1 INTS11 INTS12 IPO7 IQCK IQSEC2 IRAG1 IRAK2 IRS1 IRX2 IRX6 ISLR2 ISM1 ISX ITGA2B ITGA4 ITGA5 ITGA7 ITIH3 ITPKB ITPR1 ITPR3 JADE1 JAG2 JAML JPH1 JPH3 JUN KANSL1L KAT8 KCNA10 KCNA3 KCNA6 KCNA7 KCNB2 KCND1 KCNF1 KCNG4 KCNH2 KCNH4 KCNH5 KCNIP4 KCNJ12 KCNJ14 KCNJ8 KCNK2 KCNK9 KCNMB2 KCNT2 KCNV1 KCNV2 KCTD20 KDM3B KDM5A KHDC3L KHSRP KIAA0825 KIAA1328 KIDINS220 KIF13B KIF14 KIF26A KIF26B KIF2B KIF4B KIF5B KIF7 KIR2DL1 KIR3DL2 KIRREL1 KIT KLB KLC2 KLF4 KLF5 KLF6 KLHDC2 KLHDC7A KLK4 KLK6 KLK8 KLRC3 KMT2D KNDC1 KNSTRN KRIT1 KRT12 KRT13 KRT15 KRT18 KRT20 KRT25 KRT26 KRT28 KRT3 KRT33A KRT75 KRT84 KRTAP10-3 KRTAP10-6 KRTAP12-2 KRTAP20-2 KRTAP4-2 LACRT LACTB2 LAD1 LAMA2 LAMA4 LAMB1 LAMB2 LAMB3 LAMC3 LATS1 LATS2 LAX1 LCE1B LCE2D LCE3A LCMT2 LDB2 LDLR LECT2 LEFTY1 LEO1 LEPROT LGALS3BP LGR6 LHFPL1 LHX2 LIG1 LILRA4 LILRB5 LIM2 LIN7A LINGO2 LINGO4 LIPG LIPH LMAN1 LMAN2 LMAN2L LMO2 LMTK1 LPA LPAR1 LRCH2 LRGUK LRIF1 LRIG3 LRP2 LRP4 LRRC3 LRRC37A3 LRRC40 LRRC42 LRRC47 LRRC49 LRRC4C LRRC61 LRRC8A LRRIQ3 LRRN2 LRRTM4 LRSAM1 LRTM2 LTBP2 LUM LY75-CD302 LYLDT1 LZTR1 LZTS2 MAB21L3 MAD1L1 MAGEC1 MAGEC3 MAGED2 MAGEL2 MAGI1 MAGI2 MAN2B1 MAP2K2 MAP2K4 MAP2K7 MAP3K1 MAP3K10 MAP3K4 MAP3K5 MAP7D1 MAP7D3 MAPK1 MAPK8 MAPK8IP1 MAPK8IP3 MARCHF4 MARCHF8 MAST2 MATN4 MAX MB21D2 MBD1 MBOAT7 MC3R MCAM MCF2L MCF2L2 MCM5 MEAF6 MECOM MED12 MED12L MEF2C MEGF8 MEMO1 MERTK MET METTL25B MFSD1 MFSD11 MFSD12 MFSD2B MGA MGAM MGAT4A MGAT4C MGAT5 MGP MICALL1 MICU3 MID1 MIDN MINK1 MLLT1 MLLT10 MLN MLXIP MMAA MMP24 MMP3 MMUT MNDA MON1B MORC1 MORC2 MPO MPP7 MROH2B MRPL13 MRPL32 MRPS7 MS4A10 MS4A4A MS4A8 MSANTD4 MSL3 MSN MTBP MTIF2 MTMR4 MTNR1B MTREX MTUS2 MUC16 MUC20 MUC3A MUC5B MVP MXRA5 MYBPC1 MYBPC3 MYC MYCL MYCN MYCT1 MYD88 MYF5 MYH1 MYH13 MYH14 MYH2 MYH8 MYH9 MYLK MYLK2 MYO10 MYO15A MYO16 MYO18B MYO1H MYO3A MYO3B MYO5B MYO7A MYO7B MYO9A MYOCD MYOF MYOM1 MYOM2 MYT1L N4BP2 NAA35 NAALADL1 NAB1 NACA2 NADSYN1 NALCN NALF2 NAP1L3 NAPSA NAT2 NAT9 NBEAL2 NCAPG2 NCAPH NCF1 NCKAP1L NCKAP5 NCOA2 NCOR1 NCOR2 NCR1 NCR2 NDC80 NDRG2 NDUFS7 NEB NECTIN3 NEGR1 NET1 NEURL4 NF1 NFATC2 NFIC NFKBID NGEF NGLY1 NHLRC1 NHS NKD2 NLE1 NLN NLRP1 NLRP11 NLRP12 NLRP13 NLRP3 NLRP4 NLRP5 NLRP7 NLRP8 NMUR1 NOBOX NOD1 NOL4 NOMO1 NONO NOS1 NOS3 NOTCH2 NOTCH4 NOX1 NPAP1 NPAS4 NPHP1 NPHS1 NPIPB4 NPTX1 NPTX2 NR1H3 NR2F1 NR4A3 NR5A2 NRCAM NRIP3 NRP2 NRXN1 NRXN3 NSA2 NSD2 NSMF NSUN7 NTM NTPCR NTSR2 NUGGC NUP210L NUP93 NUTM2D NWD1 NXPE3 OBSCN OBSL1 ODAD2 ODAPH ODF2 ODF4 OGDH OGT OLIG2 OMP ONECUT2 OPN1SW OPN4 OPRK1 OPRM1 OR10A4 OR10A5 OR10C1 OR10G8 OR10H2 OR10J1 OR10S1 OR10T2 OR11H1 OR11H12 OR11H6 OR13C4 OR1K1 OR1Q1 OR1S2 OR2A25 OR2A4 OR2A5 OR2C3 OR2G6 OR2L13 OR2L2 OR2M2 OR2M3 OR2T12 OR2T27 OR2W1 OR2Y1 OR2Z1 OR4A16 OR4A47 OR4C15 OR4D5 OR4E2 OR4K15 OR4K2 OR4M1 OR4M2B OR4N2 OR4N4 OR4P4 OR4X2 OR51G2 OR51L1 OR51S1 OR51T1 OR52A1 OR52J3 OR52L1 OR52N5 OR5AC2 OR5AS1 OR5B17 OR5D16 OR5H14 OR5I1 OR5M1 OR5M9 OR5P3 OR5T1 OR5W2 OR6A2 OR6C1 OR6C4 OR6C6 OR6C65 OR6C68 OR6C70 OR6K3 OR6N1 OR6T1 OR7C1 OR7D2 OR8D1 OR8G1 OR8I2 OR8K5 ORAI2 ORC1 OSMR OTOA OTOP2 OTUD7A OVOL2 OXA1L OXGR1 OXTR P2RY8 PABPC1L PADI1 PAK5 PALS1 PAPPA2 PARD6B PARP2 PAX3 PAX7 PAXIP1 PBRM1 PBX2 PCARE PCBP1 PCCA PCDH11X PCDH11Y PCDH15 PCDH18 PCDHA1 PCDHA10 PCDHA11 PCDHA2 PCDHA4 PCDHA6 PCDHA9 PCDHB12 PCDHB15 PCDHB2 PCDHB4 PCDHB7 PCDHB8 PCDHGA1 PCDHGA2 PCDHGA6 PCDHGA7 PCDHGA8 PCDHGB2 PCDHGB3 PCDHGB4 PCDHGC5 PCED1B PCF11 PCK2 PCNT PCNX3 PCSK4 PDCD10 PDCD6 PDCL2 PDE1A PDE1C PDE4C PDE4D PDE6A PDE6D PDE6H PDE8A PDGFRB PDHA2 PDK3 PDLIM3 PDPN PEAR1 PEG3 PELI3 PENK PER2 PER3 PEX1 PEX11B PFDN5 PFKFB3 PGBD1 PGM5 PGR PHACTR2 PHACTR3 PHC2 PHF5A PHLDA3 PHLDB3 PHOX2A PI16 PIK3C2B PIK3C2G PIK3CB PIK3R2 PITPNC1 PKD1 PKD2 PKD2L2 PKLR PKP2 PLA2G5 PLAAT1 PLAT PLCB3 PLCB4 PLCE1 PLCG1 PLCG2 PLCH2 PLCL1 PLCXD2 PLEKHA8 PLEKHG1 PLEKHG4 PLIN5 PLK1 PLOD3 PLPPR2 PLTP PLXNA3 PLXNA4 PLXNB1 PLXNB2 PLXND1 PM20D1 PMM2 PMPCA PNLDC1 PNLIP PNLIPRP3 PNMA5 PNN PNOC PNPT1 PODN PODNL1 POFUT3 POLD3 POLM POLR3B POLRMT POM121L12 POMT1 POR POTEB2 POTEE POTEF POTEG POTEM PPARG PPEF2 PPIL2 PPM1J PPM1L PPP1R10 PPP1R26 PPP1R3A PPP2R5E PPP4C PPP4R4 PPP6C PPWD1 PRAMEF1 PRAMEF12 PRAMEF20 PRAMEF6 PRAMEF7 PRB3 PRCC PRDM15 PRDM16 PRELP PREX2 PRF1 PRG3 PRKACA PRKCB PRKG1 PRKG2 PROKR2 PRPF18 PRPF8 PRR14L PRR23A PRR23B PRR23C PRR23E PRR5 PRRG3 PRRT2 PRSS12 PRSS57 PRUNE1 PSG4 PSG6 PSG9 PSMA1 PSMA4 PSMB8 PSMD11 PSPH PSTPIP1 PTCHD4 PTDSS1 PTGIS PTH2R PTK2B PTP4A3 PTPDC1 PTPN11 PTPN22 PTPN3 PTPN4 PTPRA PTPRB PTPRD PTPRF PTPRG PTPRK PTPRN2 PTPRT PUS7 PXDN PXDNL PXK PYCR3 PYHIN1 PZP QPCTL QRICH2 RAB27A RAB38 RAB3GAP2 RAB4A RABEPK RAD50 RAD51C RADIL RADX RAE1 RAF1 RAG2 RAI2 RALB RALGPS1 RALYL RANBP6 RAP1B RARA RARS2 RASA3 RASSF2 RAX2 RBAK RBBP8 RBL1 RBM33 RBM39 RBM41 RBMS3 RCBTB2 RCC1 REDIC1 REG3A REG4 RELA REM1 REN REPIN1 RET REXO1 RFC1 RFC2 RFFL RFX7 RGPD3 RGPD4 RGR RGS18 RGS21 RGS7 RGS7BP RHEB RHOB RHOXF2B RICTOR RIMBP2 RIMS2 RINT1 RIOK2 RIPK3 RIPOR3 RIT1 RLF RMC1 RNASE3 RNF121 RNF152 RNF168 RNF19B RNF213 RNF31 RNF43 RNGTT ROPN1L RP1 RPGRIP1 RPL10L RPS6KB1 RPS8 RPTOR RRAS2 RRP12 RRP15 RSBN1L RSF1 RSPH3 RSPO4 RSPRY1 RTF1 RTKN RTL3 RTL5 RTP1 RUBCN RUMY1 RUNX1 RUNX1T1 RUSF1 RWDD1 RXRA RXYLT1 RYR1 RYR2 RYR3 S1PR1 S1PR4 SAA1 SACK1G SACK1H SACS SAFB SAFB2 SALL1 SALL2 SALL4 SAMD3 SAMSN1 SARDH SARS1 SART1 SASH3 SAT1 SBNO2 SBSPON SCAF11 SCAND3 SCAP SCARA3 SCARB1 SCD5 SCG2 SCLT1 SCN10A SCN11A SCN1A SCN2A SCN3A SCN5A SCN7A SCN9A SCNN1D SCO1 SCUBE1 SDC3 SDCBP SDK1 SEC14L5 SEC23B SEC24D SELL SELP SEMA4C SEMA4G SEMA6C SEMG1 SEMG2 SENP6 SERINC2 SERPINA6 SERPINA7 SERPINB13 SERPINE3 SESN3 SETDB1 SEZ6 SF1 SFMBT1 SFTPA1 SFTPD SGCZ SGK2 SGMS1 SH2D3A SH2D4B SH3BGRL2 SH3BP5 SH3GL2 SH3RF3 SHISAL1 SHROOM3 SHTN1 SIGLEC11 SIGLEC14 SIGLEC6 SIGLEC7 SIMC1 SIRT2 SKAP1 SKAP2 SLAMF6 SLC10A6 SLC12A2 SLC12A5 SLC16A7 SLC16A9 SLC17A9 SLC1A3 SLC22A1 SLC22A10 SLC22A14 SLC22A9 SLC24A3 SLC24A4 SLC25A41 SLC25A52 SLC26A3 SLC26A5 SLC26A8 SLC27A5 SLC29A3 SLC29A4 SLC2A14 SLC2A3 SLC30A2 SLC30A8 SLC35F1 SLC35H1 SLC36A3 SLC37A1 SLC38A8 SLC39A4 SLC44A1 SLC45A3 SLC46A3 SLC4A8 SLC4A9 SLC5A11 SLC5A2 SLC5A5 SLC5A9 SLC7A10 SLC8A2 SLC9A5 SLC9A9 SLC9C1 SLC9C2 SLC9D1 SLCO1B3-SLCO1B7 SLFN11 SLIT2 SLITRK1 SLITRK4 SMAD2 SMAD3 SMARCC2 SMC1A SMG7 SMOC1 SMPD4 SMU1 SMURF2 SNCAIP SNPH SNRNP200 SNRPD3 SNRPN SNTB1 SNTG2 SNX7 SOCS5 SOD1 SOHLH2 SON SORBS1 SORL1 SOX17 SOX3 SP2 SP7 SP8 SPAG16 SPAM1 SPATA31D1 SPATA31G1 SPATA31H1 SPDYE3 SPECC1 SPHKAP SPINT1 SPIRE1 SPO11 SPPL2C SPRED3 SPRY1 SPTBN1 SPTBN2 SPTLC3 SRBD1 SRCAP SRRT SRSF2 SS18 SSH1 SST SSTR4 ST3GAL6 ST6GAL2 STAB1 STAG3 STAT3 STAU2 STIM1 STIM2 STK10 STK11 STOX1 STRIP1 STRIP2 STRN4 STYXL2 SUB1 SUCO SUGP1 SULF2 SULT1C3 SUN3 SURF2 SUSD1 SUSD5 SV2A SV2B SVIP SWI5 SYCE1 SYCP1 SYCP2L SYDE2 SYK SYN1 SYNDIG1 SYNE1 SYNE3 SYNPO SYNPR SYT1 SYT13 SYT6 SZT2 TAAR8 TACC3 TACR3 TAF4 TAF6L TAFA3 TANC2 TAS2R1 TAS2R3 TAS2R38 TBATA TBC1D16 TBC1D22B TBCB TBCD TBL2 TBR1 TBX5 TBXT TCEA3 TCF7L2 TCFL5 TCP11 TDG TDRD7 TDRKH TECPR1 TEKT5 TENM1 TENM2 TENM4 TENT5D TESMIN TEX14 TEX47 TFEB TFEC TFPI2 TFRC TGFA TGFB1 TGFBR2 THRAP3 THSD4 THSD7B TICRR TIGD7 TIGIT TIMD4 TIMM29 TINAG TLL1 TLR4 TLR5 TM4SF1 TM6SF1 TM9SF2 TMC2 TMC5 TMC7 TMCC1 TMCO4 TMEFF1 TMEFF2 TMEM106A TMEM130 TMEM131 TMEM132B TMEM132C TMEM132D TMEM132E TMEM168 TMEM176B TMEM200A TMEM200C TMEM223 TMEM244 TMEM35A TMEM59L TMEM63B TNFAIP1 TNFRSF13C TNFRSF1B TNFRSF25 TNFRSF9 TNK2 TNKS TNNT2 TNR TNXB TOM1 TOP2A TOP2B TP53BP1 TP63 TP73 TPST1 TPST2 TRANK1 TRAPPC2B TRAPPC5 TRAT1 TREML2 TRERF1 TRHDE TRIM11 TRIM49 TRIM49C TRIM55 TRIM65 TRIM71 TRIML1 TRMT9B TRPC6 TRPC7 TRPM4 TRPS1 TRRAP TSHZ2 TSN TSNAXIP1 TSPAN10 TSPAN2 TSPAN9 TSPEAR TSPOAP1 TSSK6 TTBK1 TTC13 TTC17 TTC3 TTC38 TTC39C TTC7B TUBA3C TUBGCP3 TULP4 TUSC3 TWF2 TXK TXLNB TXNRD1 U2AF1 U2AF2 UBAP2L UBB UBE2C UBE2F UBE2J2 UBE2L6 UBE2V1 UBE2V2 UBQLN4 UBR4 UBXN6 UCHL1 UGGT2 UGT1A7 UGT2A2 UGT2B28 UGT2B4 UGT3A2 UNC13B UNC13C UNC5B UNC5C UNC79 UNC93B1 UNCX UPF1 UPF2 URI1 USH2A USHBP1 USP12 USP43 USP8 UTP14C VAMP5 VARS2 VCP VCX VDAC3 VEGFB VEGFC VGF VIRMA VLDLR VNN2 VPS18 VPS33A VPS53 VSIG10L VSIG2 VSIG4 VSTM2B VWA3A VWA3B VWA5A VWC2 VWC2L VWF WAS WASHC2C WASHC4 WDCP WDR31 WDR48 WDR55 WDR64 WDR88 WFDC8 WHR1 WHRN WIPF3 WNK1 WNK2 WNK3 WNT10B XCR1 XIRP2 XKR4 XKR7 XPO1 XPO7 XXYLT1 YIPF1 ZAP70 ZBTB14 ZBTB16 ZBTB3 ZBTB46 ZBTB7A ZBTB7B ZC3H11D ZC3HC1 ZC4H2 ZCRB1 ZDBF2 ZDHHC1 ZDHHC4 ZEB2 ZFAND2B ZFC3H1 ZFHX2 ZFHX3 ZFHX4 ZFP42 ZFPM2 ZHX3 ZMAT3 ZMIZ1 ZMPSTE24 ZMYM2 ZMYM3 ZMYM6 ZNF12 ZNF133 ZNF154 ZNF165 ZNF169 ZNF182 ZNF20 ZNF205 ZNF208 ZNF234 ZNF251 ZNF257 ZNF276 ZNF366 ZNF438 ZNF467 ZNF48 ZNF496 ZNF502 ZNF512 ZNF512B ZNF516 ZNF534 ZNF536 ZNF560 ZNF585B ZNF615 ZNF627 ZNF638 ZNF665 ZNF672 ZNF675 ZNF676 ZNF687 ZNF704 ZNF707 ZNF728 ZNF738 ZNF746 ZNF750 ZNF768 ZNF777 ZNF778 ZNF805 ZNF814 ZNF816 ZNF827 ZNF831 ZNF835 ZNF99 ZNRF3 ZSCAN1 ZSCAN5A ZXDB ZZEF1
Column: supplementary_table_bbaf694.xlsx-Table_S2-Basic_Information; supplementary_table_bbaf694.xlsx-Table_S2-Unnamed_1

Paper: PMC12784965 (part 1 of 3)
